Paper: PMC9654889
Gene lists read by software from the paper's tables and supplementary files (Rummagene). Names were converted to human gene symbols, whatever the organism studied; row order is not kept.

Column: cells-11-03522.nxml--Target
Caption: was normalized to HPRT housekeeping gene levels. The primer sequences used are listed in **Table 1**  Primers used for RT-qPCR analysisHGFIL-6TNFαTGFβIL1βIL10HO-1HPRT
Genes (5): HGF, HMOX1, HPRT1, IL10, IL6
